Gene lists read by software from the paper's tables and supplementary files (Rummagene). Names were converted to human gene symbols, whatever the organism studied; row order is not kept.

Genes (108): H2AC18 YBX1 SNRPD2 SMC2 SNRPA1 DNAJB1 ACTA2 H3C1 H4C14 TOP2A ADAR RACK1 EEF1D RFC2 SUPT16H H2AJ RPSA PARP1 CBX3 PSMD13 PHB2 RANBP1 TAF15 MCM2 TMPO SSRP1 PRKDC SF3B1 HSPA8 CCT4 TNPO1 PES1 H2BC5 MYH9 SNRPB IFI16 HDAC1 C1QBP STAT3 MACROH2A1 G6PD RFC4 RFC5 PPP2R1A LMNB1 NPM1 RHOA RFC3 SNRPD1 PSMD3 XRCC5 TBL3 MCM6 PSMD11 EIF6 HSP90AA1 CBX5 H2AZ2 H2BC11 SNRPD3 SUB1 UBTF KPNB1 RBBP4 PTBP1 DDX3X RAC2 PHB1 HSPA9 LMNB2 PSMD2 PDCD11 SMARCA4 TARDBP RPA1 RB1 NUP93 RPL3 CFL1 NUMA1 XRCC6 EEF1A1 DHX9 RFC1 HNRNPD SSB PCNA ENO1 PRKCG ILF3 HSPA5 FBL MATR3 DHX15 PPP1CA ILF2 LEF1 GAPDH HDAC2 UBA1 ZAP70 EIF2S3 KPNA2 NSUN2 H2AC8 H2AC21 BAZ1B POLR2H
Column: pone.0048702.s009.docx-0-Gene_Name
Caption: total of 146 proteins have been previously described to interact with Tat (Figure 3B, **Table S2**)  List of the proteins previously described to interact with HIV-1 Tat and identified in our quantitative analysis of the nucleoli of Jurkat T-cells expressing NTAP-Tat. Data gathered from the HIV-1 human protein interaction database. (www.ncbi.nlm.nih.gov/RefSeq/HIVInteractions/)(DOCX)  Click here for additional data file

Genes (527): RPS12 H1-5 RPL3 CTNNBL1 NONO UTP18 RCC2 RPL28 KPNB1 H2AJ SNRPD3 CSE1L EIF2S3 PCBP1 STT3B SF3A3 HEATR1 WDR43 H2BC5 NPM3 RFC2 SMARCA5 ARHGAP15 RPSA HMGA1 HMGB2 SEPTIN9 SKP1 PSMD2 PKM RPL22 TTLL12 MTHFD1 FUS PA2G4 ANP32E HNRNPM RPL27A RTN4 SRSF3 ILF3 NAP1L1 TUBB4B RPS23 RNPS1 SFPQ HAT1 RALY RPF1 NOLC1 YWHAZ TOP2A HP1BP3 NOP10 RB1 SMC2 YBX1 KRR1 DNM2 KDM1A PRDX3 HNRNPL STAT3 HNRNPR AURKB NOC2L APRT RTCB RPS6 RBBP4 CORO1A CTCF RCC1 CANX RBM14 CMPK1 GNL3 RAB11A CSNK2B PSMD11 CSNK2A2 SMARCA4 PES1 RPL13 MPHOSPH10 CDK6 HPF1 GMFG G6PD TUT1 DIP2C ACTR3 RPL21 HMGN1 GPI AARS1 RSL1D1 H2AC18 DBN1 PRPF8 RPS8 RBM4 HNRNPUL1 RPL8 GSTP1 RPL34 NSUN2 TBL3 TOP2B NUMA1 SLC25A11 SSB EIF6 RPL18A RPS13 ZNF512 SRSF7 NOP58 CCAR2 ERH SRP14 RPS3 CBX5 RAN FANCI HADH MTA2 RNASEH2B RBM8A NOP56 CDC42 NIP7 RPL38 IQUB SMCO3 RPS27A H1-10 RPL17 HINT1 SCAF4 SEPTIN1 PSMD13 SRSF10 ATP5PD MACROH2A1 HMGB1 SF3A1 AKR1A1 CAD RPS3A KIF2B FDFT1 IFI16 PDCD11 CEP83 HSPH1 BAZ1B CCT8 TUFM MYH9 WDR12 KHDRBS1 DNAJC9 NUP155 ZAP70 RPS17 EIF4A1 SNRPA DDX47 MCM7 ACOT7 BOLA2 IKZF2 SNRPB WDR36 RANBP1 RPS11 HNRNPA3 MCM6 RPL12 RPS18 NUCLEOLIN PRPS2 ELAVL1 CLIC1 RPL31 SHMT2 TUBB LRRC59 PSPC1 GSTO1 U2AF2 RPL4 HNRNPU EEF2 CALR STYK1 ARHGDIB GTF2I RPS4X TRA2B MYL6 DDX18 ACTR2 ANP32A PCNA HNRNPK BOP1 PARP1 TARDBP RPS25 DDX24 HNRNPF ALYREF H1-4 HSP90AB1 HSD17B10 RFC4 HDAC2 TNPO1 KDM2A PPP2R1A PRDX6 H3-7 SLC25A6 SRP9 ANP32B RHOA ALDH18A1 ENO1 H1-2 HSPE1 PIP4K2A LEF1 BCAS2 MYL12A RAD21 SRSF1 RPS16 PSMD3 TUBA1A RAB7A ATP5F1B SET RPLP0 HSPA9 C1QBP GET3 VPS35 TCOF1 MCM4 DDOST RCL1 RPL15 SEC22B RPS2 VAT1 RPL35 DKC1 MCM2 PRPF19 ALDOA RPN1 LUC7L2 SUPT16H HMGN3 U2AF1 ACTA2 DDX39A EEF1D SMC1A DDX5 RPS27 CBFB CTPS1 CLTC CENPV RPA1 MATR3 RPL19 FEN1 HNRNPA0 RPL6 RPL7 PFKP PSIP1 H4C14 TRIM28 EIF3M USP20 SNU13 HSP90AA1 SEPTIN6 TMEM63B CCT5 ACTBL2 PTGES3 RPS26 TMX1 CCT7 U2SURP DDX54 DHX15 SUB1 FKBP4 RPL30 ATP5F1A RRP8 ATIC HNRNPA1 SRRM1 CSNK2A1 SEPTIN7 PRKDC POLR2H DEK RPL13A RPL27 UBTF ETFA SFN NAT10 TMPO FLNA FTSJ3 LDHB H1-0 ATP2A3 RPS15A RPL14 HDAC1 NHP2 TMEM109 APEX1 PPIG STARD9 DPYSL2 TPI1 RAC2 YARS1 CBX3 H2BC11 MYBBP1A HSPA8 IDH2 HNRNPUL2 CACYBP XRCC5 EIF5A SNRPD1 SMCHD1 NOC4L PFN1 RPS14 RPLP2 TRIP11 FRG1 PDS5B NUP133 TCP1 RAB10 EFTUD2 RPL11 BRIX1 RFC3 SLC25A5 RAB6B EIF4A3 UTP15 HSPA5 THYN1 PSAT1 MKI67 KPNA2 PHGDH DDX3X TSLIG3B PUF60 HNRNPD SSRP1 FBL H2AC21 PDIA3 RPL5 SRSF9 DDX17 LMNB2 RPL26L1 CCT6A H3C1 SMARCC1 TMEM33 ADH5 PABPC1 SNRNP70 RFC5 RPL9 EEF1A1 CLIP2 NUP210 HNRNPC MCM3 NIFK RPN2 TOP1 DAZAP1 MYO7A PHB1 SNRPA1 PHB2 RPS5 TMED10 CCT3 DDX46 RPL18 GAR1 SRSF2 VRK1 ARPC4 DDX21 ARF5 RRP1B H2AZ2 EBNA1BP2 AATF PGAM1 RPL10A ARF3 MIF GTPBP4 RBM28 SNRPD2 UQCRH PRPF40A PAICS CCT4 NUP93 STIP1 RUVBL1 PTBP1 MT-ATP6 GRWD1 EIF5B IMPDH2 H2AC8 YWHAG MCM5 HDHD5 ADGRD1 RRM1 ATP5MG HSPD1 SF3B5 RPL32 RPL29 GAPDH EEF1B2 SRSF6 DHX9 PWP2 GNB1 NOL11 SF3B3 CCT2 RBMX DDX1 HNRNPH1 CARHSP1 ACIN1 RPS9 MDH2 RBM39 DNAJB1 YWHAQ PPIA NPM1 ADAR SNRNP200 ARL8B PGK1 NOL7 RPL23 EZR TAF15 SF3B1 USP39 TRMT112 SCG2 PRDX1 ILF2 NUDT21 FAU SLC25A3 PRPF6 SUMO3 LIG3 PPP1CA RPL24 KIF2A KIF21B LMNB1 THRAP3 HNRNPA2B1 RPL7A RACK1 NCBP1 RFC1 WDR1 KHSRP MAGOHB UBA1 LRIG1 CFL1 PRKCG UHRF1 FERMT3 EMG1 RPS20 RUVBL2 HNRNPH3 XRCC6 RPL35A PNN PCBP2 MRTO4 RRP12 SNRPF
Column: pone.0048702.s008.xlsx-Proteins_Ratios-GENE_NAME
Caption: nucleolar proteins. The fully annotated list of the quantified nucleolar proteins is available in **Table S1**  Lists of all the peptides identified and quantified in our analysis and used to calculate the proteins SILAC ratios. The table contains 536 proteins identified from 2471 peptides.(XLSX)  Click here for additional data file

Paper: PMC3499507
